Source: Rummagene, which extracts columns of genes from supplementary tables. Genes are given as human symbols even where the study used another organism, and not in the table's order.

Genes (8): F5 C3 F2 BAG6 C6orf47 F3 C4A C5
Column: fphar-15-1183118.nxml-TABLE_3-No

Paper: PMC11480957
